Paper: PMC6883949
Source: Rummagene, which extracts columns of genes from supplementary tables. Genes are given as human symbols even where the study used another organism, and not in the table's order.

Column: Table_2.xlsx-PCIT_network_-_low_efficiency-PCIT_results_significant_correlations_with_correlation_strength_r_0_8_correlatinos_exclusive_for_low_metabolic_efficiency_group; Table_3.xlsx-PCIT_network_-_low_efficiency-PCIT_results_significant_correlations_with_correlation_strength_r_0_8_correlatinos_exclusive_for_low_metabolic_efficiency_group
Caption: TS genes, and 583 lncRNAs, though some genes belonged to several categories (Figure 3, **Supplementary Table 2**)  Click here for additional data file
Genes (1220): BCL2L15, GHR, PIP4P1, LRRC59, SH3GL1, UMPS, SLC13A2, FGFBP1, CAMK2A, PYCR3, TMT1B, GNG10, APOL3, HOMER1, MAGEH1, TTI1, SERPINB2, TRIM54, EME1, GLE1, RPS7, ACKR3, IRS2, CD37, TNNT1, FAM169A, MYOM1, M6PR, P2RY1, RETN, SQLE, SACK1H, PDP2, UNC45B, DLG1, COX6A2, MPDZ, HSPD1, HSD17B12, ASPH, OCLN, USP13, KLHL25, LRRC39, PTBP1, SYNGR2, IST1, SRL, RPL23A, MAFA, GEMIN2, SIN3B, PDE1A, PDCL3, TALDO1, ZSWIM8, EDIL3, GFM2, SLC25A22, MLYCD, MYL11, GGA1, KLHL5, KIF2C, CPSF7, NAPRT, MOB2, SEMA7A, CDA, MBTPS1, TRAPPC2L, RAB28, GATAD2A, BET1L, ITPKA, STEAP2, COMMD5, AP1M1, XPNPEP2, QSOX2, POPDC1, PSEN1, FIG4, ACLY, LYN, MIEF2, LRRC8A, TTC9, CELF1, ARHGDIA, JAG1, ARFGAP2, SEC24D, PLCB1, CRACR2B, CIAO2A, ENOPH1, ZNF335, MDC1, MRPL43, SF3B2, EIF2B2, PARG, SLCO5A1, DBI, MYO10, AKNA, CTPS2, COPG1, RPS25, ALG11, PROM2, CENPE, RDH11, DGAT1, ADAMDEC1, FANCC, IL36G, SREK1IP1, NMRK2, HERPUD1, MYPN, PYGM, EBP, BTBD8, ASB16, DCUN1D3, TMEM120A, LY96, PLEKHG2, LTBR, PLAAT1, VPS37C, TSR1, EZH2, AMIGO2, STRN4, UBE2L6, RTN3, LTBP4, LDLR, TJP3, SMC6, SAYSD1, MVD, ALKBH2, CCR6, CD14, PDE2A, SGTA, C1orf122, RPS8, GNAI1, RELA, TMOD4, MYB, ZNF827, CAVIN2, TOX, CSGALNACT1, CA8, TPM4, EI24, SLC39A7, IDO2, JPH1, GTF2H2, MYH14, LGR4, PTGS1, TMSB10, MRGBP, CCDC167, ARFGAP3, CTTNBP2, ERCC6, COPS6, IVL, SH3BGRL, FAM20C, PTK2, TSPAN13, ANKRD26, KBTBD12, CRNKL1, HEATR1, ANKLE2, NRBP2, XKR9, C3, PNMA1, ACBD3, TOMM22, AP5M1, FBRS, B9D1, CIC, FITM2, ACOT8, IL4I1, VSTM4, CNTRL, SERTAD1, ECHDC1, TFR2, YRDC, DNAL1, SGK3, ARF4, KIAA1755, AQP8, VAMP1, TNNT3, ASAH1, PPIE, RBM4B, DRC12, UNK, KIAA0586, VWF, CDK10, RETREG1, ZNF567, NTAQ1, FKBP11, HEATR6, C8B, DHX35, RAPSN, NCOA4, SLC25A20, LMOD2, HEATR4, CACNA1S, MBD4, FRZB, COL5A2, MRPL37, PROM1, SOD3, IL36R, NTMT2, LY6G6C, KATNIP, RFX5, SELENON, MYO7B, CCDC9, TMEM150C, CPO, GIMAP1, CCDC97, PPP1R3A, ARID4A, LTO1, SLC25A33, CCDC32, FADS1, NRAP, CYP51A1, NEB, RRAD, AGO2, CPS1, DEF8, DCAF15, MPDU1, LSS, TIMM9, HJV, LARGE2, IRF7, PLEKHG3, FADS2, SMARCAL1, SELL, KAT5, TLNRD1, PATZ1, PPP1R27, CMTM3, SEC61A1, DOK4, RPL37, FBXO32, PYCR1, TUFT1, CBX7, GIP, TNNC1, PLD4, HBP1, KMT2B, VWA5A, RPL23, ABL1, TASP1, ZNF197, STXBP6, RPAP2, ACSM2A, KLHL31, NPC1L1, LAMA3, THADA, DCUN1D4, USP22, GCH1, SLC16A13, TMEM116, RABGEF1, RNASEK, CCDC198, EIF3B, RXRB, NINJ1, RNF41, PBX1, ATP9B, MTCH1, TMC5, GDAP1, TOMM70, HIRIP3, NEXN, TM6SF1, NECAP2, REEP4, CMYA5, AATF, MRPL15, LSM4, SLC19A1, CLP1, TXLNB, PARM1, KLHL40, TMEM140, TKT, PFKFB3, LIPT2, C17orf75, SLC35D1, M1AP, ACTR5, GGCX, COPE, ABCG2, CTTN, TRPM4, CASQ2, ESD, SUPT16H, KIAA2012, TMC7, MCRIP1, LRG1, LIMK2, ZDHHC5, COMMD2, ACTR6, CITED2, SCRIB, HSPB6, DPF2, COPRS, PARP10, LPCAT3, CPNE8, POLR3D, FMO3, RAD54L, PLCG1, ARL16, XIAP, SLC22A7, CACNB1, SMARCC2, SNRNP200, GZMB, KLHL18, UFD1, MYL1, MTA1, MMP25, PEX16, AGFG1, SERPINE2, KLHL34, CCND1, TAGLN3, FTO, WDHD1, RIOK1, IDH1, SELP, KRT7, REXO1, PUM3, AMZ2, SMC2, USP36, RIC8B, SEC23A, MRPL51, PEMT, LHFPL2, SLC35E1, ECE2, RNMT, GAPDH, ETNK1, RAB30, ECE1, MYEF2, CKM, CMC2, PID1, SIGMAR1, RPRD1B, IL4R, VPREB3, SLC52A1, SYNM, C2CD5, ENC1, NUP98, TMEM97, INPP5D, EPM2A, ASB5, PAN2, FSCN1, CTNNBL1, JAGN1, PAAF1, GIPC2, DCTN1, PARVB, OTC, ZNF397, USP30, WASHC5, EIF4G2, RIOX1, TRIM29, LRP1, PLIN2, KLF16, REEP3, GPI, XPO6, CADM1, TPD52, SLC13A1, TATDN1, YIPF5, MOGS, FTCD, SPAG5, CCL28, MAPK1, FAM20A, SMYD5, TEAD2, INIP, OSMR, BTG3, MYDGF, CACNG1, SPTAN1, CLCA1, SUSD2, PPM1L, KLF3, ATXN2L, MARF1, VDR, OTUB2, PAX9, FEM1C, ABRA, TGM1, GTF2H1, RYR1, HTRA2, CMTR1, RAP1A, ANKRD1, GMEB2, PRDX1, MAP4K1, CREB3L3, TBC1D31, PIK3R3, JAKMIP2, ATAD2, FUS, SCYL3, EDC4, SMURF2, STOML1, EEF1G, OSBPL2, ZNF276, CFAP20, EYA1, LMO1, EMD, SELENOI, TOP3A, S100A9, PPP1R3C, LACTB2, MTERF2, JTB, TMEM50A, SLC35E3, STAC3, HGH1, ARMC10, NEURL1B, HDDC3, EIF1, SLC38A10, RPL35, UFC1, WASF2, PLOD3, AUP1, SIT1, ENPP7, DERL1, RBBP9, DNAJA3, POLD1, ATP6V0E1, PRKCSH, CNIH1, RGL2, CSTB, POMT2, ZNF777, MYL6, PHKG1, ACTN3, KDELR2, C1QTNF12, PRR14L, TMPRSS13, GOLGA3, PRODH2, NABP1, ZNF200, LAT, PCIF1, FOXP1, TPCN1, ABHD1, FRMD4B, GFUS, TRIM63, HSPG2, VPS9D1, GNAQ, MR1, EIF4H, PIM1, ING5, RPF1, POSTN, PPP1R16B, TM4SF18, ZHX1, GBF1, SLC45A3, JAK3, LEAP2, TMEM186, ACIN1, NME1, ARID4B, SLC8A1, ANAPC13, SARDH, POFUT2, AKAP10, PUM1, PGAM5, HAO1, SLC6A6, XIRP2, CARM1, GANC, RPL26L1, RRS1, SIX1, SPTY2D1, SCN4B, CCNB1IP1, CLRN3, LIMD2, PSMD8, HACD1, EFCAB14, CAVIN4, MAP1S, FHOD1, INTS4, KANSL3, CCL25, SPTBN1, GPAT4, BRCA1, SLF2, MPPE1, LIPC, TACSTD2, CAMK2B, CPQ, CNOT3, AMBRA1, NEK8, CMPK1, SNAPC3, FRAT2, SLC25A21, OTULIN, BORA, ORC2, MOSPD2, SZT2, TEX30, ABCC3, PDXDC1, MAPK8IP1, NPLOC4, A2ML1, CENPX, SCN4A, TMEM182, SMPDL3A, RAP1GDS1, POLR2L, TONSL, DAB2IP, ZBTB48, APCS, CRELD1, SLC51A, AGR3, TMEM267, TOE1, NANS, SST, GLMN, MB, DYNC1LI2, CA3, PRPSAP1, RECQL4, SDF2, HSPB3, TOP2A, FABP4, NECAP1, KDELR3, MS4A18, USP7, SKA1, TJP2, ELP5, FBLN1, PGM3, TMEM60, TNC, RENBP, EXOSC4, MROH1, ELAC2, HMCN1, HSPB8, FBXL7, KCNJ11, TMEM86A, CCNQ, EAF2, ATF5, REEP5, SLTM, PTTG1IP, RSRP1, CALU, NUMB, WEE1, MYRFL, PRPF18, CDNF, SESN1, MYBPC1, IL10RB, RPL26, MRPL17, CANT1, PMM2, ANAPC11, HBB, NAGS, CATSPERQ, CILK1, DDIT4L, ASF1A, DAG1, RBM24, TCOF1, DHX38, RSBN1, COPB2, LRRC14, GFRA1, SLC7A9, RPL31, CD9, SF1, MYOZ3, MRPL12, SETMAR, S100A11, PRKAR2B, USP25, MFAP4, LYSMD3, SECISBP2, SLC66A1, RANBP3, GCN1, PPP1R7, CARMIL1, FLNB, HNRNPH3, CASQ1, CORO6, PGD, RORA, SUV39H1, EIF3F, GTF2H3, ZNF420, PPARGC1A, GNL3, RAB7A, NT5C1A, CCNG2, EXOSC1, TSLIG3A, KLHL38, SFI1, SH2B1, SH3GLB2, SI, ZNF311, CYP26A1, CEP131, CNOT7, ALYREF, PHF2, TMEM214, ABCB4, RGP1, CREB3, AMPD1, TNNC2, BLOC1S3, ZNF565, GADL1, SMG6, TMEM68, SLC16A6, ACOX1, AMPD3, MFSD12, YARS1, KRR1, NFRKB, NFE2L1, NCSTN, CHID1, ATP6V0B, CRTAP, MIF, TMEM38A, TPCN2, BAZ2B, PHF1, ARCN1, XAB2, LRRC2, FAAP100, DHRS7C, TMEM138, RHOJ, GIGYF1, KIAA0408, TEC, SPIB, TMC8, PARP4, GRAP, RNF139, SLC4A4, EVPL, NAMPT, IFFO1, RPL7, CEP112, ZNF623, FNDC3B, TRRAP, CSF2RB, OAF, MYLK2, UQCC2, HAO2, CHML, TNNI2, MT1A, SUPT3H, CSNK2A2, PLCB3, AGXT2, ACTR10, TNFRSF1A, SHCBP1, HHIPL1, PUF60, ASPM, COBL, NDNF, SETD3, PQBP1, RBSN, BRPF3, GUCA2B, IFNGR2, SMAD4, SLC10A1, GRAMD4, DMGDH, XRCC1, C6orf89, PARD6G, SGCG, CD151, COLGALT1, GBA1, TMC6, BAIAP2, UQCRH, ERGIC1, PGAM2, TEAD3, SCFD1, TMEM39A, PRR14, CARD19, PTEN, RAB34, CDK9, HAAO, NLK, ARHGAP23, NT5C3A, MYBBP1A, SLC6A4, TRAM1, DENND5A, RTN2, BPI, PFDN2, RABL2B, ZBP1, HRC, UQCC4, JAZF1, SSR3, GLIPR1, AKR1A1, SUPT5H, STEAP3, MYO6, SPINK1, ANKRD17, RNPS1, RPL39, KLHL33, RPL8, ACSL1, ATP1A2, PLIN3, DOLK, ATP6V1H, SPRR3, SEMA3G, SMIM24, CALHM6, LRRC47, ATP2A1, RAB6A, PIGN, SOWAHA, HMGB1, USP18, LMBR1, URGCP, PGPEP1L, TTN, ACTA1, GRHL1, ACAD11, SLC1A2, SIGIRR, FADD, RTCB, SHARPIN, UBE2G2, E2F3, CHM, LNX2, RRAGD, PRPF6, PPFIA1, APIP, COPA, SLC5A1, PNN, OSBP, PRPSAP2, SLC35C1, ARHGAP45, SFTPD, INSR, PDCL, MYL3, BTG1, SLC5A6, RARRES2, ITGA2, ADD1, ZNF45, RPL27A, CPN1, CAV3, YIPF7, TIMELESS, GTF3C1, OSER1, ARL1, ASH2L, ZNF16, PDE7A, MED19, ERAL1, PSME4, JSRP1, ZNF692, DDX20, CREB3L1, TNNI1, BIRC5, CENPO, LGALS3BP, ZNF621, UPF1, PTMA, CDKN1A, DBT, UBE2Q2, SNRNP48, VEPH1, FBXO40, CD320, DOCK11, FAM174B, ANO5, VPS28, HINFP, PON2, NEIL1, ATP1B4, PTGER4, MYL2, MRTO4, ZNF7, IKZF1, ARFIP2, INSIG1, BRPF1, PAK1, LEPROTL1, GATD1, OLFML2A, PLEKHA7, VMA12, PGK1, TCF25, CYP1B1, ZNF608, BPNT2, TMEM25, TCTA, PIBF1, DPEP1, MINDY1, CCL24, NIFK, PES1, SELENOK, DDB1, RMND5B, GINS1, MEP1A, SPATA2L, TXK, INTS9, RASSF7, MAML3, SDCBP, ZSCAN16, TRIM55, CDK6, PEBP4, NFYB, TANK, SLC2A13, TRAPPC9, PSMD7, KCNMB1, MYOM3, ATP8B3, MYADML2, CAST, RGSL1, GJB2, HMGCR, G6PC3, PEPD, ZNF185, NUP54, RAD23B, JADE2, MORC2, TBC1D9, RABAC1, KHDRBS3, ZNF408, MUTYH, ADAMTSL3, PLPP7, LMNA, GRHL3, SERPINA7, CTNND1, RRAGA, ARHGEF40, FLAD1, TSPAN12, OXSR1, LDB3, RNF126, GPR34, CHEK2, LINGO1, HEXB, U2AF2, PIP5K1B, BEST3, TRAF3IP2, COLEC12, GMFB, MSI2, CTNS, NCOA2, PC, PRMT2IP, ADAP2, SCN1B, HEPACAM2, PGS1, TYW2, SAFB2, BORCS5, CALML5, MYOM2, KCNA7, SCYL1, FNDC4, POU6F1, MICAL1, YBX3, TFCP2, ZCCHC24, UPP1, ELK4, MYC, POLDIP3, FIBIN, IL7R, YIF1A, ARHGAP10, EFEMP2, SUPT6H, SLF1, SART1, ADCK5, GOLGA5, GZMA, PKIA, PHF20L1, DCUN1D2, ZC3H4, MTFR1, ZNF432, CWF19L1, MAP2, RPL9, SACK1G, MFSD2A, S100PBP, SPATS2L, SUSD3, BLOC1S2, FTH1, MAP3K12, SND1, RBM18, CPSF1, WNK2, CHEK1, NPM1, TMX2, UBA5, C1QTNF3, MORF4L2, PRKCE, PROC, EIF3E, MTRF1L, IPMK, AKIP1, SLC17A5, LRRN2, PRRC1, TCEA1, TARBP2, KIAA1958, ALDOC, FAM91A1, SLC25A47, CCDC171, ANTXR2, SLC17A4, PNLIPRP2, GTF2I, SHKBP1, RAD18, PARP8, LETM1, CORO7, ZNF419, POLR1A, CYB5R5, UBXN6, ATXN7L3B, CHRNA1, CAPN5, BAX, TVP23B, APBA3, DUSP11, CERS5, CHMP1A, PCNX3, MMP9, INTU, ARF1, A1BG, HAPSTR1, SPRYD3, ANP32B, CSRP3, WDFY4, LBP, DNASE2B, ZC3H7B, PIK3R2, SEZ6, TSPAN33, RAP2C, IFT20, SLC1A4, DIS3L2, MME, L3HYPDH, WWP2, CASC3, WWOX, SUCO, MPRIP, FLII, USP54, BDH1, ANXA5, TGM3, ARSB, YWHAB, MYO18A, FBXO33, ZNF496, ATP2B2, MCM2

Column: Table_2.xlsx-PCIT_network_-_high_efficiency-PCIT_results_significant_correlations_with_correlation_strength_r_0_8_correlatinos_exclusive_for_high_metabolic_efficiency_group; Table_3.xlsx-PCIT_network_-_high_efficiency-PCIT_results_significant_correlations_with_correlation_strength_r_0_8_correlatinos_exclusive_for_high_metabolic_efficiency_group
Caption: TS genes, and 583 lncRNAs, though some genes belonged to several categories (Figure 3, **Supplementary Table 2**)  Click here for additional data file
Genes (1122): CETN3, PTP4A3, PLA2G2A, LMO1, C17orf75, GLUD1, PREX2, PCNX3, DCXR, CMTR1, SUCO, SGK3, ATP2B2, TMEM156, DPF2, RAB26, SEC23A, EBPL, NCSTN, HEXB, TONSL, PNLIPRP3, CSF2RB, LMOD2, GAK, PTBP1, MYO7B, CREB3, CA3, CARMIL1, SDC2, COPS6, PES1, CYB5A, ZNF687, ARL5A, SACK1H, DCUN1D2, RRAGA, RAPSN, UBA5, HTT, INSIG1, COMMD5, ZNF45, MAPK1, RPL9, ADCK5, CDA, RALB, ACTR10, EAF2, CASC3, PLXNC1, OLFM4, TMEM41B, ATXN2L, EDIL3, BATF3, CWF19L1, EFCAB14, ARF4, PATZ1, TKFC, MUC13, LPXN, PCTP, DHX35, CA8, TTI1, CYP7B1, SAP130, TBCD, UTP25, TRIM72, SH3BGRL, USP21, ATP6V0E1, TBC1D24, MYB, ABL1, SUPT5H, BNIP1, CDT1, GANC, DGAT2, SCEL, ATP1B4, ADAP1, TSPAN33, SH3KBP1, PRKAR2B, FEM1C, SAMHD1, KBTBD12, RAP1GDS1, ITGA4, CDNF, RNF139, PPP1R16B, ARCN1, NEB, PLCB3, CARS1, RNF126, PUM1, CENPF, HSD17B12, ARFIP2, ARID4A, JSRP1, PGS1, MYL3, COG2, ALOX5, LDB3, SEMA7A, ARHGEF2, ARHGDIA, TPD52, PGM3, PRKCSH, KLF16, UQCC4, PIK3CG, ZNF280B, RAD54L, SERPINA5, DENND2D, MAP4K1, SPECC1L, CD37, GRINA, SMC2, TFF3, PSTPIP1, CEP72, SREK1IP1, ZNF18, CIC, SGCG, ITPK1, SF3B2, MGAT4A, LRBA, HGS, SRL, HMGB1, GRAP, REG3G, CALHM6, CYRIB, TRAPPC9, TBC1D9, RASSF1, LIMK2, ATP6V0B, GPR82, FBRS, MYOM1, PARG, UFD1, ZC3H7B, DPY19L3, ALDH3A2, CTNS, COPG1, PPM1L, RPL13, RABL2B, KLHL31, ARHGAP45, WASHC5, GLE1, IKZF1, SEC61A1, SLC45A3, ARL1, MPDU1, EMB, ZNF384, POLD4, GPX2, WDHD1, CAMK2B, PFDN2, PTMA, ZFHX4, VANGL1, STK10, SGCA, GADL1, FGD3, SNTB1, AP3B1, VAC14, LCP2, RPL37, COLEC12, TCN1, ABRA, BIN1, PARP4, DOCK11, PPIE, ISM1, NCF4, GPA33, AKAP10, USP2, PLCG1, COX6A2, ARFGAP3, XPR1, TAF3, ABCC9, ELOVL5, TRIM29, CCDC97, SMC6, SASH3, WEE1, TRIM56, VMA12, MRGBP, PBX1, ZNF777, FNDC3A, TM4SF18, MFSD12, GFI1, FASN, FBXO34, SPARC, PLD4, JUN, GNG2, TBC1D31, SSR3, AMBP, SRXN1, DOCK5, TIPE2, ADGRG7, NECAP1, TOMM22, USP36, GCSH, LY6G6C, DBI, MYL6, BOP1, SEC23IP, AURKA, SDC4, SLC6A19, ACIN1, PSEN1, SIX1, UQCC2, HEPACAM2, PIP5K1B, LIMD2, SLC1A4, TMPRSS4, HADHB, PRCC, IL4R, RASA3, CAPN5, CCNB1IP1, AHR, PUF60, ZNF276, BCL2L15, FGF21, COPB2, NR1I3, TGFA, SNAI2, YIF1A, FOXK1, PRR15L, HTRA2, KRT7, PISD, ACTN3, IL17RC, SPTAN1, OCLN, NT5DC1, ATP11C, MEPCE, ALDH18A1, GOLGA2, SLC52A1, PTK2, DDX20, FCHO2, SMARCA5, ACLY, NOTCH3, ZMIZ2, HECTD3, SMG6, TASP1, CLU, MTSS1, RPS24, ANTXR2, ACTR5, HAS2, PKP1, MTFR1, ASB16, AATF, GOLGA5, ZAP70, SLC38A10, SUPT3H, ALDH9A1, SLC5A12, UMPS, SYNE2, TJP3, AGFG1, ITK, CEP78, TEC, RPL31, ACOX1, YRDC, PPP1R7, RIOX1, LMBR1, P3H1, LLGL1, GAN, FAM168B, BAX, MAFA, PHKG1, ATP6V1H, RPS25, CAPN1, MESP2, CGN, CLRN3, TMPRSS15, DAB2IP, MIF, PRPSAP2, SCAF1, SLC35E1, ASH2L, TNRC6C, ARF1, PHF12, CTTN, SLC25A5, TGFBR1, GIP, ST6GAL1, CHMP1A, SLC22A5, CAV3, GIMAP1, DERL3, PKN1, SIGIRR, TMEM116, HS3ST6, TRIM63, ZFAND5, SF3A1, PLIN3, TNFAIP1, CNOT3, SDF2, RAB34, SPAG5, TESK2, CACNB1, DHX37, SAFB2, PHF20L1, ZC3H4, FBLIM1, OTUD1, DYNC1H1, SIN3B, CCDC3, MYBPC1, CMTM3, LY96, ASAH1, SPG21, RXRB, HCFC1, CTNND1, RBBP9, LTN1, BPI, PCIF1, SIT1, MBTPS1, HJV, ZC3H18, MORC2, SLC19A1, MRTFA, NIPSNAP2, KCNE3, CHRNA1, RCN2, SMIM24, UFC1, LYPD8, CDK6, FRMD4B, NDNF, MCM2, GATAD2A, MICAL1, KCNJ11, TRAF3IP2, SMYD5, OSBP, SPTB, TNNC1, MRPL17, CARD19, CMPK1, EEF1A2, CXCL11, MR1, DEGS1, ZSCAN16, NRAP, CAMK2A, PSME4, FBXO40, SLC17A5, P2RY14, C1GALT1, CHPT1, YIPF7, REG4, HRC, SPINK1, NACC1, RPL7, CRTAP, BTG3, SUSD2, YBX3, SKAP1, TMOD4, CNDP1, CDK5RAP2, SCHIP1, QSOX2, CMYA5, RTN3, LDLRAD4, MYO9B, LRRN4CL, HEPH, SMAGP, TNNT3, LYZ, EIF2B5, UBOX5, CALCOCO2, SPTY2D1, CHD8, GRAMD4, DAAM1, ZDHHC18, PITX1, TMEM51, NABP1, ATAD2, NDUFAF4, PTPN22, TRIM54, GTF2I, KAT5, ARHGAP1, TTC9, ELOVL2, ARMC1, SORL1, JAK3, WDR70, SACK1B, HINFP, ALDH1A2, RAB28, PIK3R3, TGM3, RDH11, PYCR3, LAT, EXOC3L4, NDRG1, ABCC3, GTF3C1, TTPA, GATD1, PEBP4, JPH1, FAM20A, COPA, HNRNPH3, MYL2, NPRL3, FUS, TMEM68, EZH2, TARBP2, SCIN, CD226, BPNT2, ATP1A2, RRAD, MGST1, NMRK2, SNRPD3, MYDGF, MRFAP1, SMCR8, SCRIB, ALG11, UNC45B, HSPB2, CACNG1, SLF1, TUFT1, ZSWIM8, TPM4, CKB, CCL8, MROH1, FABP2, ACAD11, AKR1A1, NAALADL1, STARD5, TVP23B, HACL1, ACSS1, ZBTB48, CDK19, SNRNP200, APP, SLU7, DLG1, SLC35E3, LETM1, TXK, STIL, KLHL40, MBOAT1, GDAP1, MB, MELK, HKDC1, GIPC2, PDCL, ZNF16, CD96, GUCY2C, SEMA3G, UBN1, ASB5, ENOPH1, NT5C1A, CD320, TSEN15, TLNRD1, SLC9A9, TCEA1, TMEM150C, TEPSIN, RYR1, CAVIN4, USP7, ERCC6, TXLNB, ABR, ANKRD40, IGBP1, PPDPFL, NIPSNAP1, CACNA1S, RTCB, STAC3, FAM91A1, TRAF4, XRCC4, WDR41, SMARCC2, TEAD3, SDHAF3, XIRP2, TMEM182, TMEM71, XPNPEP2, PEX16, RPS7, MYO1C, XKR9, CAMK2N1, COL1A2, ALYREF, ATP2A1, SLC2A9, TYW2, TRRAP, RGP1, NASP, DCUN1D4, DGAT1, ITGA2, EXOSC4, NAPRT, CLP1, B9D1, PPM1H, MTCH1, GPR174, RELA, SLC13A1, PIGS, GAPT, CANT1, JKAMP, OSTF1, ACKR3, KIAA1958, PTGDS, TSLIG1, NCF1, GZMA, VDR, CPA3, PIGN, LSM14A, BLOC1S3, FAM3A, LINGO1, PYGM, OAF, SUV39H1, TMEM201, RIOK1, MYL1, RNF40, TAF15, TMEM39A, GLUL, SLC3A1, ATP9B, PIK3R2, ARHGAP4, CORO6, CSNK2A2, PRR14L, ABHD14B, PMM2, FXYD3, HRG, GUCA2B, BRD3, GMEB2, SPRYD3, TRAF3IP3, ADD1, NTS, CST7, CENPN, LTBR, BARD1, LAMA2, RAB7A, PEX3, PBLD, LMNA, RPL26, DCTPP1, BET1L, RNMT, POLD1, TIMELESS, RAD23B, IDI1, PYGO1, RPL3L, CASQ1, C14orf119, G6PC3, USH1C, S100A11, MINDY1, CAV2, ENTR1, PCK2, YWHAB, SMARCAD1, LSS, TNNI2, MYOZ3, ZNF567, CENPE, ZDHHC5, MYRFL, NANS, ZNF219, CIAO2A, GNAQ, RDH14, CD9, POLDIP3, VIL1, RPS8, WDFY4, ZNF572, CPS1, TMEM115, RNPS1, DCUN1D3, LYSMD3, ACTA1, NEXN, HEATR1, CHERP, HMGA1, SERPING1, SCN4A, SCFD1, L3MBTL3, PON2, ZNF335, SCN4B, GPR137, TMEM263, CNIH1, RBM18, RNF41, LRRC8A, FIG4, BMP3, RTN2, SLC12A8, PROM1, TCTA, C10orf71, CRIPT, PHF20, SUCLG2, TMC5, PTEN, AMPD1, PGAM2, IFT20, EIF3E, FBXO32, TPRG1, KLHL34, ZFYVE26, VCPIP1, KLF3, PGAM5, GHR, DHRS7C, ANP32B, KHSRP, SPINK4, NCOR1, TATDN1, SERPINB8, SLCO5A1, KCNA7, ANAPC13, ZCCHC17, RBM24, PARP10, JAG1, EEF1G, SMYD1, ARHGAP22, PWWP2A, GINS1, SH3GL1, XRCC1, PLK3, SLC6A14, MYCBP, DDIT4L, PTPN18, TMEM50A, YARS1, DHCR24, CABIN1, TSPAN13, TOX, DAZAP2, ATG16L1, ZNF34, DDB1, MYO6, TNNI1, HID1, FBXO33, DNAJC17, CPO, MAPK7, ADAMDEC1, AP5M1, TRPM4, ZNF397, PTTG1IP, AGR2, USP13, AGMAT, PRCP, STX8, MISP, LRRC2, WASF2, MPPE1, EMC1, MMP25, ANKRD1, PHF2, ARL16, VSTM4, COMMD2, BRPF1, PRPF6, MTA1, SMPD1, FKBP11, PYCR1, CREM, PARVB, LRRC39, INPP5D, TM4SF20, SELENOI, PRR14, EMD, PARP8, ANKRD44, PRDX1, GZMB, ARFGEF1, ZBTB7A, P4HB, PPP1R1B, ATF3, ZNF621, CIZ1, GGH, DECR1, ITGB3BP, SLURP1, HK3, RASGRP1, MS4A18, TMC8, ARMC10, GCG, SLC35C1, AGR3, EYA1, PARM1, FADD, ELK4, KANSL3, INTS4, RPLP2, PTGER4, RPL23, PLAAT1, POLR2L, RRAGD, IL2RB, KDM3A, SND1, NPM1, CYP26A1, LGALS8, CSTB, POFUT2, INPPL1, OSBPL2, IL10RB, GEMIN2, H6PD, ADIRF, MS4A8, ELP5, BIRC5, EIF4ENIF1, KDELR3, COPE, SUSD3, CHML, NINJ1, ANXA5, MYOM2, RORA, PIP4P1, FANCC, TMEM38A, EME1, HIF1AN, IFNGR2, KDELR2, ANO5, EFEMP2, SCARB1, TOP2A, MBD4, TNC, MYL11, CLCA1, CCL28, RPL27A, SZT2, CCL25, TGS1, ACY1, SRPK3, PRLR, MLIP, THRSP, SNRNP48, ACTN2, SI, EVI5, CDHR2, COL1A1, XPO6, CPT1A, PALS1, RPL23A, LSM4, DIS3L2, PCED1A, JAGN1, TNNT1, IRAG2, CFTR, CKM, UNC5C, MIDEAS, NSD2, TPH1, CCR6, RECQL4, MYADML2, ANKH, H3-3A, SLC25A15, LHFPL2, CERS5, PIPOX, ENPP2, ERAL1, C6orf89, SLA, SLC25A22, SRP9, INIP, PIBF1, RNF44, KLHL18, XAB2, MED27, RNF220, PML, SH3GLB2, TTN, MRPL43, ACBD3, MYPN, TALDO1, TOP3A, ARSB, MME, GUCA2A, BTBD1, KLHL5, MEP1A, FRZB, AP3D1, LIMA1, BAZ2B, ST3GAL1, ACOT9, UNK, CADM1, OTULIN, SCN1B, LYPLA1, STEAP2, TIMD4, RAD18, OTULINL, ZCCHC12, TK1, CDK9, BICD2, WFS1, HSD17B7, ARL4A, ADGRE3, TPCN2, LYPD2, FAM20C, COL5A2, C2CD5, DPEP1, CEBPG, PGK1, ARHGAP26, TNNC2, FAH, CSRP3, ECE1, BORA, HSPB3, THADA, BTK, PPP1R3A, TMSB10, ZHX1, RBBP8, S100PBP, SHKBP1, SLC26A6, P2RY10, CPSF7, BTG1, KMT2B, PLPP7, WWP2, FRMD6, ATP6V0C, CTNNBL1, MYOZ2, ZNF41, UPF1, WWC2, CYP4F2, SECISBP2, RNF19A, CENPX, RAB6A, ALPK3, SUPT16H, GPR34, FRK, UNC119, UGT8, PKP3, FUT8, KLHL33, KLHL38, LTBP4, CRNKL1, ABCB10, RBPJ, MEN1, ZNF623, SLC30A4, MYLK2, PEPD, BOD1L1, RPL8, GGCX, DSTN, RSRP1, U2AF2, PGD, USP16, ARID4B, MYO10, OTC, TGM1, PPFIA1, RALGAPB, PNRC2, GNAI1, EBP, PPP1R27, RABAC1, B3GNT6, PSIP1, MRTO4, COL17A1, RPL35, FAM193B, AUP1, APOL3, MYO18B, COLGALT1, PLEKHG3, SHMT1, RPS20, OSR2, CCDC9, CD101, RPS27A, NFRKB, SIRT6, RNF113A, ABHD12, MYOM3

Column: Table_5.xlsx-MSTRG_4740_genes-Genes_correlated_p_0_05_r_0_8_with_MSTRG_4740_in_PCIT_network_specific_for_low_metabolic_efficiency
Caption: canonical pathways for MSTRG.4740, which was differentially expressed in liver (Figure 4, Table 3, **Supplementary Table 5**)  Click here for additional data file
Genes (124): SNRNP200, ARSB, SMURF2, BTG3, WDHD1, EIF3E, GNAI1, PPP1R3C, BTBD8, TOP2A, FBRS, NEIL1, CCDC32, ACTR5, REEP4, ZSWIM8, SF3B2, DHX35, SMARCAL1, ZCCHC24, TRAF3IP2, WASF2, PQBP1, EME1, TTI1, NPM1, OSBPL2, ZNF200, HMGB1, SHKBP1, TCF25, SLC5A1, ZDHHC5, CRNKL1, CITED2, ALYREF, BORCS5, TASP1, RAD18, MYC, DDX20, ZSCAN16, SAFB2, PGM3, PNN, FADD, INTS9, PRR14, MED19, INTS4, DLG1, RPL31, FOXP1, ARID4B, CWF19L1, SGK3, ZNF623, ANAPC11, RPL27A, ARFIP2, PGAM5, CDK6, RPAP2, RPL37, RPL23A, KLF3, SACK1H, SLF1, PUM3, DIS3L2, EZH2, CA3, SH3GL1, SNRNP48, MORC2, GIGYF1, EMD, CRTAP, EIF4H, RIOX1, PIGN, RPS7, HINFP, RPL35, GLE1, DHX38, PRPF6, TYW2, RGL2, RPL26, AMBRA1, PLEKHA7, U2AF2, ZNF16, TM4SF18, SCYL3, LMBR1, LNX2, CNOT3, RIOK1, ARL16, CHM, MBD4, KAT5, MYEF2, NUMB, SMC2, ARID4A, BIRC5, B9D1, CPSF7, ANKRD17, ACIN1, GEMIN2, TANK, ZNF335, ITGA2, MRGBP, SECISBP2, EXOSC1, RXRB, PAN2, FSCN1, FLNB

Column: Table_5.xlsx-MSTRG_10337_genes-Genes_correlated_p_0_05_r_0_8_with_MSTRG_10337in_PCIT_network_specific_for_low_metabolic_efficiency
Caption: canonical pathways for MSTRG.4740, which was differentially expressed in liver (Figure 4, Table 3, **Supplementary Table 5**)  Click here for additional data file
Genes (158): MYBPC1, PSMD8, RORA, MYDGF, PLAAT1, PARVB, PLCB1, MYL2, TNFRSF1A, COX6A2, EPM2A, ASB16, TOMM22, AKIP1, ACTN3, PEBP4, HSPD1, MB, CNIH1, EYA1, TJP2, ATP1B4, JPH1, DCUN1D2, CASQ2, DHRS7C, ZNF397, SCN4A, PON2, TCEA1, UQCC2, ZNF45, SRL, PID1, FBXO40, KCNA7, MYL1, CAVIN2, SGCG, TMEM38A, TXLNB, LGR4, TMEM50A, CACNA1S, MPDU1, C17orf75, TNNC1, ESD, BEST3, POSTN, RYR1, SLC35E3, CAV3, CASQ1, NT5C1A, RAPSN, G6PC3, NEB, LRRC39, TNNC2, MYOZ3, MIF, ZNF419, TNNI1, CMYA5, REEP3, AMPD1, MYL3, ACTA1, HSD17B12, TMOD4, CAMK2A, VMA12, UFD1, CORO6, GADL1, CDNF, STAC3, TNNI2, JSRP1, MIEF2, ANO5, ALKBH2, LMOD2, CACNB1, PHKG1, PTMA, SDF2, CDK10, ZNF567, IDH1, MYPN, C2CD5, XIAP, MYOM2, HOMER1, MRPL12, CAVIN4, FIG4, DOCK11, UMPS, ACTR10, PLPP7, DDIT4L, FRMD4B, GANC, CALU, PGAM2, SCN4B, RBBP9, TMEM182, CTNS, GDAP1, UNC45B, HRC, UFC1, COBL, WEE1, CLP1, WNK2, PFKFB3, GAPDH, LINGO1, NMRK2, MYADML2, CAMK2B, SLC16A6, SREK1IP1, ATP2A1, HDDC3, LDB3, CKM, ARMC10, TNNT3, RTN2, AKR1A1, PAAF1, CHRNA1, PPP1R27, CMPK1, YIPF7, NUP54, CIAO2A, PPP1R3A, IFFO1, MYL11, LTO1, MAFA, KLHL31, KCNJ11, SCN1B, RABL2B, CACNG1, SIX1, KLHL33, TTN, TNNT1, MYLK2

Column: Table_5.xlsx-MSTRG_17681_genes-Genes_correlated_p_0_05_r_0_8_with_MSTRG_17681_in_PCIT_network_specific_for_high_metabolic_efficiency
Caption: canonical pathways for MSTRG.4740, which was differentially expressed in liver (Figure 4, Table 3, **Supplementary Table 5**)  Click here for additional data file
Genes (99): COMMD5, SLU7, GINS1, ARCN1, PTGDS, OSBP, CANT1, NECAP1, COPA, RAB6A, LETM1, RNF126, PDCL, TSLIG1, XPO6, TRIM56, AGFG1, ARFGAP3, RAD23B, BAZ2B, GNAQ, CTNND1, PLEKHG3, UTP25, EMC1, OTULIN, ARHGDIA, PARG, HTRA2, TPCN2, COPB2, TBCD, DSTN, COMMD2, SLC25A5, SUPT16H, CENPX, BNIP1, CMTM3, PSEN1, TOP3A, ARF1, XPR1, BOP1, ALDH9A1, CKB, FBXO33, JAG1, PEX16, FANCC, TVP23B, CERS5, RAB7A, GTF3C1, SLC9A9, RTCB, MTSS1, ARMC1, YWHAB, COG2, MRTO4, ZNF276, CAPN5, SLC25A15, SMCR8, SUCO, SH3GLB2, SPRYD3, C14orf119, UPF1, SPTY2D1, MYO10, BET1L, RNF40, PGD, CD320, NT5DC1, UNC119, VCPIP1, PARP4, SMARCAD1, CHMP1A, TMEM39A, ZDHHC18, PUF60, GNG2, PPIE, ASH2L, PARP10, COPE, DGAT1, MFSD12, GOLGA5, XAB2, SNRNP200, ALDH3A2, PPFIA1, TRRAP, CLU
